Paper: PMC11854164
Source: Rummagene, which extracts columns of genes from supplementary tables. Genes are given as human symbols even where the study used another organism, and not in the table's order.

Column: foods-14-00686.nxml-Table_6-Samples
Genes (5): AGBL5, AGBL1, AGBL2, AGBL3, AGTPBP1
